Paper: PMC5874885
Gene lists read by software from the paper's tables and supplementary files (Rummagene). Names were converted to human gene symbols, whatever the organism studied; row order is not kept.

Column: bioengineering-05-00019.nxml--Cell_Surface_Markers
Caption: two groups. Detailed information on the expression of cell surface markers is described in **Table 4**  Cell surface markers expression (%) at FBS and PB-PL expanded WJ-MSCsCD90CD105HLA-ABCCD73CD29CD44CD19CD3CD31CD14HLA-DRCD45CD34
Genes (9): CD14, CD19, CD34, CD44, ITGB1, NT5E, PECAM1, PTPRC, THY1
